Paper: PMC12721125 (part 95 of 164)
Source: Rummagene, which extracts columns of genes from supplementary tables. Genes are given as human symbols even where the study used another organism, and not in the table's order.

Column: peerj-13-20467-s006.xlsx-c5_go_v2023_2_Hs_symbols-Unnamed_317
Genes (555): PROX1, WDR77, RNF10, FOXO1, ZAP70, TLR1, MARK1, SMARCE1, HIPK1, CLCN4, COL4A3, PALM, TMOD4, DNAI3, HACD2, VCL, LNX1, IFIH1, RNF138, NDUFS3, FMR1, RYR2, USP25, MEIS3, CTDSP1, CLK3, NFIA, LOX, CDC42, PAK2, CYP26C1, DTX3L, MYO6, CDH2, LAPTM5, GPD2, CHI3L1, ZC3H8, SMO, LILRB4, FBXO43, GPC3, IRF2BPL, ITCH, SEC13, MTR, HHATL, VPS37C, EFL1, TRPV4, BEND3, SLC9A8, FOSL1, ROMO1, UFD1, ORM1, SHB, TRIM27, GMFG, CTSL, LIMK2, SFPQ, GNAI1, H2AC8, HMGB2, CTSH, GRM3, STK25, PRKCA, NRARP, SLITRK6, HRAS, TRPC7, ESR1, DDX39B, YBX3, STK32B, USP51, PBX1, OTUD4, N4BP1, OR56B1, SYK, TNRC6A, FCER1G, SLC16A7, NKX2-1, LBX1, KCNJ5, ERI1, RHBDD3, EEF2K, HERPUD1, USP47, FERMT1, FSHB, CTNNBIP1, PARPBP, MYBL1, MAPK1, RHOB, CHMP4A, LZTS1, VTCN1, PLA2G2E, GLB1, HS3ST4, PXDN, NCOR1, TRIM32, RHOG, PTGER4, GRM5, NAA40, NBAS, HDAC5, TULP3, SREBF1, KCNK4, IPO5, CSNK1G1, YTHDF1, HLA-DQA1, IFNG, EPHB4, PQBP1, PEX7, CEND1, CPB2, MOB2, HYKK, PKHD1, RAG1, SPTA1, PGAM2, MYOZ1, NODAL, PRKAA2, HSD3B1, FRMD1, CLSTN1, HAP1, SOD2, CLDN34, FIGN, IL12RB1, FGFR2, IL34, MT-ND3, DACT1, CHD3, DGKQ, ZDHHC11, INKA1, LPIN1, ENPP1, INO80, IFI16, IFNK, RFXANK, CRY1, PLXNA3, MAPK14, SMPDL3A, FCN3, CRYZL2P-SEC16B, IFT46, ZNF655, PTPN3, DNAJC2, PIK3AP1, PCDH17, EDEM1, RP1L1, STAT1, PCID2, IGFBP4, TRPC3, NF1, TMEM38A, CLU, LASP1, DIAPH3, PTPRM, SPTBN4, MRNIP, WASHC4, LETM1, CLCA2, NECTIN1, PDCD6IP, MT4, PRSS55, HOXA1, RRP1B, STARD4, SI, RC3H2, NQO1, TREML4, FBXW7, INAVA, ITSN1, FBXO17, REG3A, SHTN1, MEF2C, HAUS3, SLC30A6, EZH2, RACGAP1, NOMO2, FRG1, PSEN1, RABGEF1, SLC25A25, KDM4C, GAB1, FOXC1, NUBP1, PLEKHF2, HOXA4, PPIAL4H, MAVS, CSF2, LMOD3, USP39, MYO18A, TTC5, IHO1, IFNA10, FLOT1, NALCN, NLRP3, EPOR, MYO3A, NLRP9, MS4A1, GNAT1, SNCB, WRAP53, PLIN5, GLI1, DISP2, SMAD7, MEGF8, IL21, FCGR1A, SLC2A2, OXTR, HTR3B, STK39, EPHB6, PTPRS, TRPV6, PRKAR1A, PRKG1, TIAL1, PDK4, GCFC2, TRIM7, OR51E2, WNT3A, NOTCH1, GINS1, SLC11A2, OPN1MW3, TENT5B, SIRT2, TNFSF8, TNFAIP3, CLN5, MYO1C, SBDS, LIG4, RANBP3L, CIITA, KCNJ8, GBP4, HADHA, UCHL1, SETDB1, PTPRN2, FYN, OR4C13, SIGIRR, GLUD2, RAP1GAP2, NFAT5, MAP3K13, GATAD2A, HRG, KIF5C, KCNJ10, FKBP1A, NLRX1, PLD1, ENPEP, XYLT1, DUSP16, RPL10A, PSMC2, XPC, TGFBR3, KCNJ16, HOMER1, HSPG2, MOS, ZFP36L1, SLC32A1, RBM22, MOGAT1, ZNF705B, NSUN4, SPATA4, FBXO6, IWS1, RAB11A, TMIGD2, TOB2, NOTO, LAMP2, DIP2A, DSCAM, RAB11FIP5, COPB2, RCOR1, FGG, NPM2, PKMYT1, P2RX3, HSFY1, SEMA3E, NOTCH2, PACSIN3, GPRASP3, PRDM1, DUSP4, NDUFB7, VPS11, MDM2, HK2, NENF, KLRC3, LDLR, CSF1R, PARP2, GCNA, EIF3H, FGF11, RNASEL, CDKN2A, EPHB1, PDGFRA, TMEM135, SGSH, TWF1, SLIT2, TCAP, MRPS7, P2RX5, LGALS3BP, MAPK8IP1, SC5D, EVI5, DYNC1LI2, PIP4K2B, OPN4, COASY, FOXA3, SMARCD1, TLR4, MORC3, NDUFS2, GNA11, CPA2, CENPL, TCOF1, TMBIM6, COX7A1, IL1A, DLX1, TOMM70, PCDHB11, CHMP6, TNF, TP73, ROR2, PPP4R4, SLC7A11, TFF3, KMT2A, PYDC1, PLCB1, VEGFA, DVL3, FEZ1, DDX23, RBM4, PEX10, DAPK1, VIPAS39, CST4, SEMA3D, DDR2, LRP2, NR5A1, UFM1, PSD4, KIF3B, SYT12, ZBED1, SLC22A13, GPER1, KCNMB4, HLA-DRB1, FFAR1, PTPN6, IP6K1, OR5C1, HERC5, F8, CTBP2, EPHB2, CTNNB1, PLCG2, MICALL1, NUDC, PYDC5, IL15, PAN2, HCLS1, L3MBTL3, RHNO1, TRIM5, SH3RF1, CLIC4, RNF135, JCHAIN, PTGES3, PPP1R9B, FOXA2, IAPP, PURA, GLA, GTF2H3, FCRL1, KAT2A, NIPAL3, CYSLTR1, KRT24, KCNJ14, ERCC1, KRIT1, GAA, NDUFA12, YES1, MARS2, EDNRA, EPS8, CREB3L2, CYP2A13, KIRREL3, TMEM167B, WNT6, ZNRF3, MMP12, XRCC5, COX7B, TLR6, HADHB, TMEM59, LMO4, DRC7, RNF8, NCKAP1L, LBR, MMP27, RAB44, EGF, SLITRK3, RAP1GDS1, GRM4, FAS, ID4, TAF15, NMRK1, SPTBN1, CLN8, HES1, RNASET2, FKBP1B, TMED2, NEDD4, PRAME, UNC13B, HYAL1, CLCN3, FLII, UTP25, CDK5, DEDD, CNR1, IFNA2, DAZAP2, CYP46A1, FSIP2, GPCPD1, DEFB136, FANCC, SLAMF6, SLC8B1, OLIG3, SHLD2, PLPP4, PLCE1, TBCC, SIRT1, H4C14, DKK1, GRAMD4, PRLR, CSNK2A2, TERT, NDUFB8, DHX9, ZNF251, NDUFA2, MEN1, UGT2A2, POF1B, MECP2, EXPH5, ECM1, SPRY4, TFAP2B, CREB3L3, NFKB1, DIXDC1, PRKCD, IRS1, PCDHB9, PAWR, PIK3CB, HEY2, SLC25A33, SLC35A5, PKM, VAMP7, DSEL, PLA2R1, SLC35D3, GNAS, GABRB1, OR52E6

Column: peerj-13-20467-s006.xlsx-c5_go_v2023_2_Hs_symbols-Unnamed_318
Genes (559): COXFA4, SMC1A, NSMCE2, HES5, PCDHB13, CENPM, HK2, MPP7, SFRP1, OR52A5, GLI2, PCDH8, GPC4, CTDSP2, LAG3, GPX1, SLC39A5, FKBP4, PYDC2, RNF14, LHCGR, SRC, USP4, IL36A, DUSP19, DLX2, UNC13C, PZP, NRSN1, TXN2, CLDN4, MYO3B, RBM4B, TTL, NSUN5, LNPK, SMARCA4, PLP1, DNAJC30, OPHN1, PYGO2, INKA2, TMEM38A, PGLYRP1, SOCS1, HAUS7, SLC2A10, PLA2G3, IFT52, DUSP5, NFE2L2, TENM1, PARG, DDRGK1, RARRES2, KCNQ1, DMAC2L, SH3RF2, HSP90AA1, MAPK15, RHEX, SLC2A3, WNK1, HAUS4, RAB2B, FST, SLC4A4, P2RX6, FOXO3, CMPK2, DACT2, IRF3, LONP1, FANCD2, RHBDF1, FIGNL1, FASLG, ZEB1, CSF2, PDE3A, MBD1, RNF185, PLXNB1, PARK7, FLNA, CLSPN, TMF1, FGFR3, FMR1, GLDC, GPIHBP1, NIBAN2, COPE, RYR3, GATAD2B, VAMP8, IFNA13, FCRL3, TACSTD2, SGK1, NIPAL4, PRKAR1A, CITED1, GTF2H4, NAA50, SEC61A1, GPD1, HAVCR2, WNT5A, RAC1, MCTS1, DTX4, SEMA5A, DEFB4A, SNAI1, RAMP3, EXT1, DSTN, PHYH, HTR3C, PTH, PSMD9, CLTC, INO80B, SSH1, KLRC4-KLRK1, KRT25, TRPM2, PLA2G2F, MRPS9, MST1R, KCNN1, GCLC, NOMO3, KCNJ2, UHMK1, IFITM1, FA2H, WNT7B, IGFBP7, PIK3CD, MTLN, LAPTM5, BGLAP, HERC6, DBF4, TMEM88, SMARCD2, TRERF1, ECSCR, FOXA1, MYOF, TLR5, MAP4K4, PLCB1, SLC7A13, HACD3, RAB11A, HS2ST1, TARDBP, CTTN, ORAI1, TENT5C, PML, LIMK1, PRDM16, CT55, NOD2, NMI, HSP90AB1, LZTS3, TMSB10, TP53, SORCS2, GNAT1, H4C15, NCOR2, FGL2, P2RY1, EPPIN, CENPV, MELK, ESS2, FGF12, STXBP1, RNF113A, KIF4A, VPS25, NDUFA3, FOXC1, GNAT2, VPS18, CTSK, TLR7, MYCBP, HAGH, CREBBP, UNC13D, MMP28, IFNB1, NFKBIL1, MEGF8, GRN, EXOC4, PAN2, GNAI2, SIRT2, PLEKHN1, PLPP6, NAIP, PCK1, NBDY, TRPM1, INSC, NPHP1, STAT5B, HLA-DQA2, SLC15A4, PAK3, CTNND2, DGKZ, DKK1, HMOX1, RPH3A, PCLO, FRMD6, ZDHHC11B, GPHN, MEF2A, NDUFB8, PLA2G15, KAT2B, NFATC2, PLD2, FKBP1B, NECTIN2, CLMN, REG3G, SKI, HRAS, IRS2, DAAM2, H2BC1, TRIM71, RARA, SLC35D3, HDAC2, ESRP2, LDLRAP1, LPIN2, SLC1A1, NFIB, MYO19, OPN5, CHMP4B, FUZ, PPIB, KCNK5, OR52E8, CHD4, TMEM79, GBP5, RHOH, NRG3, PRDX3, JDP2, DLC1, SMAD4, PPP1R18, NOX5, NCR1, NF1, TIFAB, MAPRE3, MSH2, CLIC5, RASSF2, CDKN2D, IDNK, TIGAR, TNFAIP3, SHLD3, RHOB, KRT1, GRB7, ITSN2, LCE1D, KCNJ6, DNM1L, PURA, TWIST1, F2, MOGAT2, LIPA, NKX2-8, CLCN5, SRI, SEMA3E, XPO4, FERMT2, ID2, PBX2, TNFRSF10A, MFHAS1, GADD45A, KEAP1, MYD88, UXT, SMPD3, TRIM58, ERCC2, KMT2B, YTHDF2, TNRC6B, NPAS4, ELANE, OPN1SW, MYOZ2, ZBTB1, NDUFB9, N4BP2, NR2E1, PROX1, RACGAP1, PAX2, GREM1, TEX14, DENND3, FOXG1, LRIG2, LGALS4, PTBP3, RPL13A, GAL, SIPA1L3, ZC3H12A, STAT3, PRKCD, TGFB1, VMA12, NMNAT1, IL23A, EPO, SYT13, MMP13, SIRPA, CDK5R1, EARS2, YY1, DRG1, GRB2, FFAR4, GINS3, CPA3, TSPO, LBX2, SLC27A1, HSD3B2, EPN1, PRICKLE1, SMAD7, EPHB2, P2RX1, MICALL2, SHFL, PTK2, IK, TPPP, TAF1, NMB, FOXA3, ENPP3, RNGTT, PRKG1, HOXA5, CYTH2, RAB12, SLC9B2, CST5, USP8, CMA1, TMEM250, ITGA4, SLC30A7, VPS72, DYNAP, PFAS, RP2, SQSTM1, TSPOAP1, CLTA, ROBO2, RAP1GDS1, UGT2A3, CTNNB1, RPL10L, WNT10B, RPS3, CTR9, RECQL5, LMTK2, ZNF830, IFNL1, PRND, MTTP, DYNC2H1, CDC42BPA, DIS3L2, NDUFS3, FBXO2, STK32C, FBXO5, IL15RA, XYLT2, CDH23, DDX3X, RHOJ, HDAC6, GNAI1, IGFBP6, DIABLO, GPD1L, LRP5, GRM5, ZNF705D, HS3ST5, EGF, DAPK2, CRY2, EIF3I, MELTF, DIP2B, PPP3CB, CPEB1, PUM2, DIAPH1, PI16, TNF, ECM1, RHOU, HSFY2, HLA-DRB3, KCNJ9, RSRC1, PRKG2, RELA, LPAR1, NTRK1, SKAP1, IKBKE, CLK4, SCAP, RFXAP, INS, HOXA13, IGHMBP2, CSF3, KLF7, VCL, PIK3CG, NDUFA13, SDE2, LCK, SPC24, PTK2B, ZMPSTE24, ORM2, PTPRB, XRN2, COQ10A, LLGL2, FOXF2, ZNF277, ZNF385A, GAK, IL13, SPTAN1, IP6K2, VIT, PEX12, EDNRB, OR4C15, EOMES, DDX27, RAB5C, HYAL2, TWF2, FLOT2, PIP4K2C, HCLS1, PRTG, MT-ND4, GDF2, RAD21, SLC1A3, FANCB, GAL3ST1, TBC1D10C, OR5D13, HHEX, COX7A2L, COX7B2, PLXNA4, TLR10, CSNK1G2, MET, KCNJ18, HARS1, WNT4, NMRK2, PLCG1, TNFRSF1B, ZNHIT1, COMT, PRDM13, VCP, HGS, FBXO7, PTPRO, FCGR2B, LCP1, GLB1, TMEM38B, SLC35B1, SMPDL3B, PLK2, MOB3A, VEGFB, STMN2, PSMC3, FLI1, TRIM39, FCGR3A, IMMP2L, PAXIP1, VPS37D, KIF6, PAN3, COL5A1, MCL1, WEE2, GRM7, MYO1D, CHN1, CYP2A6, CYP27B1, PROCA1, FRMD3, HIPK2, EFNA1, TPP1, NUMA1, EGFR, OR56B2, JMJD6, SLAMF8, SHC1, SPTBN5, FEZ2

Column: peerj-13-20467-s006.xlsx-c5_go_v2023_2_Hs_symbols-Unnamed_319
Genes (550): MAP6, RAB13, SIGLEC1, NUF2, CSH1, SCARB1, ZBTB1, USO1, SLAIN1, CTTN, EPPK1, HAL, PML, HERPUD1, KIF5A, GRM5, TRIM6, GPX4, LCP1, IGF1R, USP17L2, HSPA5, EXTL3, WNT5A, HAUS5, COXFA4, DDX11, RIN2, RAB7B, IP6K3, NFKB1, SLA2, HRH1, MT-ND4L, SMC1B, NOX1, PLTP, SLC30A8, PLXDC1, MEIS1, MIEF1, NEDD4, PLIN5, KCNN2, UBE2B, PRDM16, GPC5, EEF2K, HGF, EIF3J, SORCS3, PSMC4, CLSTN1, FBXO27, NKX3-1, MMP14, ECH1, SFRP2, TRIM72, GRHL1, PRKCE, NNT, CTDSPL, OR52B2, TNFSF12, WT1, DAB2IP, SH3RF3, NR2F2, SLC15A4, CST6, MEP1A, KCNA2, MYO1E, ZBTB16, PTBP1, CLIP1, SPEF1, TRPM2, GFI1, CMPK1, TNFAIP6, RAE1, OTOL1, UNC93B1, TLR9, PHLDB2, FOXO4, CLEC10A, LRIG2, CUBN, RHBDF2, CDC42BPB, CLDN1, PTDSS1, TMEM38A, SEMA3F, HDAC2, STK33, LAMA1, STUB1, TRPM4, DHCR24, TREM1, LIME1, OR4C16, ZDHHC20, EFNA5, SEC61A2, DACT3, RNGTT, MYO6, UGT2B10, OPRK1, LARGE1, SSTR3, FBXW7, PLSCR1, EI24, RSRP1, VEGFC, GBP6, HS3ST2, COX7C, GPD1L, IPO5, JUP, KLRD1, PRKD1, LRIT3, ELOVL1, CMKLR1, ZW10, GNAZ, DKKL1, IL15, PTK2B, ERBB2, CTSC, GALNS, DERA, KCNK10, TMSB4X, TP53, MGMT, VHL, PPIC, FOXJ1, NUCKS1, TP53BP1, CNOT7, NPHP3, GNAI3, RHOJ, KLHL41, YBEY, IQGAP1, LDB1, FGF21, DYNC2I1, NIPBL, SKP1, SCN10A, NF2, CYP2A6, GRM6, GPM6B, ST8SIA2, PXN, CLTB, RAPGEF1, SEPSECS, PARP1, RB1, CYP2A7, EP300, PMAIP1, CRYAA, DOC2A, FAM20C, NR1D1, MAPK3, PMPCB, RELA, NDUFA2, FLRT3, OR56B4, FRMD7, PJVK, TFAP4, TEK, KCNK6, IFNG, PAN3, PCSK9, TPPP, SYT15, PLCG2, ZFP36L1, HLA-DQB1, GNAT2, NUP62, OR10A4, OPN3, PBX3, RINT1, PTGES, PDCD6IP, PIK3C2A, ING2, DLX3, HOXA13, TAOK2, FER, GLCE, KCNJ2, KMT2C, LDHA, GBX1, WNT1, FAM20A, PLK1, COQ2, DUSP6, LMBR1L, PDE1B, HTR3D, VANGL2, WAS, DTNBP1, NCBP1, INO80, FGF13, OR52H1, MYOM1, MCU, USP49, PBRM1, SRC, SLC7A14, PRKAA1, MTOR, P2RX7, PIK3CG, IFNA14, RBX1, HHEX, CPA4, SLC27A4, SKI, IL36B, FSTL1, SLC2A4, PCDHB14, DEAF1, CREBZF, HARS2, RAP2A, WARS1, NLRC3, GNAI1, IKZF1, SLC35F1, GALNT3, TNF, MTA3, GSR, SLC1A1, GEN1, TPCN1, HDAC3, CDH3, MCTS2, QARS1, SOCS5, ROPN1, TXNDC9, COQ10B, NNMT, MAPT, PRMT1, PRKX, RANGRF, TGFB1I1, SLC27A2, RABGEF1, SLC44A4, HAMP, TSPYL5, LMO7, GTF2H5, TUNAR, VEGFA, SPTB, P2RY4, COPG1, METTL21C, KRT26, LUZP1, UCN2, TRIM11, DBF4B, LPIN3, NOD1, FOXO1, KCNK1, RGCC, STXBP3, PARK7, SLC10A2, FOXL2, GPR119, FEZF1, NRSN2, RND3, VPS39, PPP1R42, DAPK3, IKBKB, NDUFB9, SLC34A1, RAB17, HSPA1A, MRRF, DVL1, NKX6-1, CTNND1, PAXX, FRMD5, FANCE, SSTR5, CSF3, COX7B, COL5A3, NPC1, PTPRQ, LEP, WNT9B, CPEB2, DAB2, CSNK1G3, VPS54, PTPRC, ITGAV, TMSB15A, ENPP7, GNAT1, GJA1, FGFR4, JAG1, GAS2, FIGNL2, NCSTN, HS3ST6, PIK3R1, CTCF, MFSD2A, ID4, ECT2, SMCR8, GLI3, RPGR, LDB3, VPS33B, ITGB1BP1, PPARA, IRF7, FCN1, KCTD17, NAA60, XPO1, GRN, FGR, NEK6, SMAD2, RHOA, MYOZ3, RASGRP1, INTS13, HDAC7, TENM2, FOXF2, CEP131, DNASE1, IBSP, SEMA6B, CLN3, FLNB, SLC11A1, VCP, ETS1, VGF, SMARCD3, TMEM38B, EDN1, DHDDS, CHN2, SMO, MMP3, NUSAP1, CHD5, GPX1, SMPD4, HDHD3, FOXB1, TLR6, YWHAE, MYCBPAP, SLC30A1, SOCS3, INPPL1, PID1, RPL11, IFT57, NECTIN3, FASLG, OS9, RAB7A, TNFRSF13B, LGALS9, HLA-DRB4, NDUFC1, RAF1, MLH1, MBNL3, TENT5D, PCK1, PLPP7, LONP2, TLL2, KIAA1217, QRICH2, ERCC3, RAD18, FBXW11, MLLT11, SRF, FASTKD4, IL23R, CTSL, HLA-DPA1, RNF146, NODAL, HCRTR1, NCR3, HSP90B1, RLF, STYXL1, H4C16, SMARCB1, NRP1, TRIM40, CEACAM5, MYO1G, PEX14, TANK, GAPVD1, KARS1, TNFAIP2, PLA2G3, SKIL, RPS19, IL1B, MUC2, FKBP1C, SPN, PRNP, TREM2, FOXA2, HACD4, CDK5R2, PCLO, MACF1, NMBR, IMP3, ZNF580, HIPK4, RNMT, TNFRSF10B, IFNW1, KIF7, BHMT, LMLN, GABARAP, EPS8L2, EPN2, LRIG1, TNRC6C, SIRT7, ZNF385B, EXOC7, STIM1, DLG3, RRM2B, IL1A, PRKRA, DISC1, TLR2, PDGFB, ENKUR, HOXA6, ETV3, WNT3A, SNX17, DIP2A, PRKAG2, HEMK2, CENPN, YTHDF3, PARM1, DUSP23, ERMAP, GRP, ZC3HAV1, PIBF1, FGF19, OR5D14, DZIP1, HOXA3, RBMX, CLDN5, SLC35B2, ESYT1, KCNJ8, FLNA, LMTK3, DHX15, MOGAT3, ZDHHC12, FES, FCGRT, CLCA4, FBXO8, MOB3B, NFIA, IKBKG, SRI, NDUFS4, HINT2, MYC, DUSP22, GNAT3, PRDM8, MGAT5, ISCU, DIO3, IRS1, RAB12, PRUNE1, FLACC1

Column: peerj-13-20467-s006.xlsx-c5_go_v2023_2_Hs_symbols-Unnamed_320
Genes (551): RHBDL1, MUSK, VIP, DAXX, CLRN1, NDUFC2, RAG1, SEMA3G, DHX16, CEACAM1, EIF3K, DLK2, CTNNB1, XPO4, DLX5, RPP14, SCN2A, FKBP1B, RPGRIP1, OR52B4, NARS1, PLXNA1, DIRAS3, GSDME, DIP2B, FCER2, VPS11, DXO, PRKCQ, DBNL, MYRIP, NNT, WNT10B, MCF2, PCSK1, RPL10A, EEF2K, SNCA, ERCC6, NR4A1, SLAIN2, FBH1, PCDHB16, EPAS1, MTBP, SLC27A5, NAGK, FLNC, SORL1, PNLIP, SIVA1, ROBO1, KARS1, MESP1, KIAA0586, FAXDC2, ZDHHC14, GPC6, LRP1, NLRC5, ZBTB7B, PLK1, SPINK1, PTPRR, ZDHHC8, FGFRL1, EIF2AK3, NRXN1, GATA2, GNAL, TRIM73, TAFAZZIN, IRAK1, HAUS6, SSNA1, NCR3LG1, MICU1, WBP2, FOXRED2, HIPK2, TP53BP2, NAGLU, RAB21, CPEB3, PDE8B, PSEN1, PDGFRB, GPR12, ZNF622, GPR65, COPG2, PTPRC, NDUFA3, CST7, TMEM126A, RAP2B, GREM1, PLAA, GNG4, NLGN1, ENY2, KCNJ9, NOX5, HSPG2, STX4, RAP1B, SHARPIN, MMP15, TSC1, KCNK7, OR5D16, ZWILCH, GRHL2, USP36, SGK3, TNFRSF13C, RAD21, DLG4, EYA1, ZNF705G, IL1B, INHBA, MYB, EPYC, ERBB4, RASSF10, PACSIN2, HLA-DQB2, FES, THRAP3, HES1, TENT4A, TGFB3, SLC22A13, VEGFD, PYCARD, MCUB, OSBP, HCRTR2, IMMP2L, SEC61B, RNF213, PROX1, TRPM3, IL24, NDUFA13, LRIG3, PPP1R9A, ZC3H12A, ODF2, IMPG1, COL6A1, PINK1, PARN, NKX3-2, CTCFL, HSPA4, KIDINS220, PGLYRP1, PLCH2, FAS, NOTCH1, FOXN4, KRT27, PANK2, POSTN, MAPK8IP2, MESD, NFE2L2, PARK7, LGALS8, CHD6, COX10, CSNK1A1, DHRS3, SULF1, USP15, PEX2, PTPN1, ETV2, JAG2, PNPLA3, TRPM5, P2RY1, GBP7, GAS6, SYK, CDH5, MFF, MYD88, FPR2, NKX3-1, NOD1, IGBP1, SLC7A2, HSPA1A, NPNT, GARS1, ECHDC1, RAB13, GALNTL5, FERMT3, HLA-DRB5, GSPT1, RAB14, HDAC4, FANCF, TP53, OR5A1, COXFA4L2, METAP1, DDX3X, PSMC5, RBPJ, FCRL3, DAB2IP, FOXP3, LZTS2, ROPN1B, UBASH3B, ITGB3, IRF8, REN, HMHB1, SLC4A5, SKIL, DYNC2I2, PBRM1, HDHD5, SLC30A3, IGF2R, MYO7A, TOB1, MAPKAPK5, EGF, FABP1, CRYAB, CLDN6, LRRK2, GPX2, SCARF1, SOX10, TF, IGF1, HIRA, RAB8A, E2F1, GJC2, HCFC1, PJA2, SLC2A6, RELA, DOC2B, FSTL3, NEDD4L, COQ2, PRKCB, OPN4, CTSG, GFER, SOCS6, WWC1, P3H1, HHAT, CLEC10A, PLRG1, DRC11, HBS1L, CHP1, SLC28A1, MMP7, HIF1A, TLR3, STK35, PCK2, TMSB10, USP50, DUSP3, NKX6-1, ITGB1BP1, FSCN1, KCNJ3, RGN, IL2RB, ZFP36L2, KMT2D, WT1, GSTM2, SLC2A4, ZRANB3, LRGUK, KCND2, IFNGR1, WBP4, PPID, RCVRN, LEF1, HS6ST1, CSH2, CNOT3, ERP29, FLNA, MOB3C, OPRL1, SMARCE1, RBM4, FBXO9, PTCD2, HOXA5, SLC11A2, SLC2A13, SSH1, GPD2, PRKDC, SKOR1, GSDMD, TBC1D10A, IRS2, HTR3E, SMPD1, S100A12, CLCC1, R3HDML, HAO1, RAPGEF2, UGT2B11, FITM1, RORB, TRIM14, FRS2, FCHSD1, EXOSC1, LCP1, CLSTN2, MAPK8, MIEF2, MARK2, CENPO, TRIM23, UCN3, TNFRSF11A, TRIM65, GFI1B, IL36G, IKZF3, GLMN, OTX2, NUDC, VGLL4, EPOR, TENM3, MLST8, WASHC1, FBXO44, GBX2, OCLN, MTERF1, FGF2, TMEM38B, NAA80, GLDC, LDLR, NOD2, NR2F2, TRAP1, RAC1, LRP4, NFKB1, DYNC1H1, GNB1, MT-ND5, SNAP25, ENPP4, SLC30A9, HAVCR2, ERCC4, STIM1, CTSS, FOXB2, OR4C3, DAG1, FER1L6, H4C2, ZFYVE1, TNFRSF1A, YTHDF2, CSNK2A1, VPS41, DISP3, GRM7, SLC35B2, FOXJ1, DEK, EFNA5, CDC42BPG, MIA3, DIPK2A, XBP1, LDB2, RPS6KA3, RNASEH2B, KCNK12, MAG, IPMK, RPL13A, STAT5B, ELOVL2, PM20D2, LDB3, COX8A, VEGFB, TMSB15B, CHMP4C, HDAC6, FHIT, FKBP4, NRP2, SEMA7A, SLC35G2, FEZF2, EYA3, BHMT2, WNT8A, DLG1, SSX2IP, TMEM182, KCNN2, KIF9, LEPR, SHQ1, PTPN11, GALR2, SLC7A5, GNAZ, NANOS2, EDN1, PPARD, PBXIP1, KLK8, HEATR1, USP17L2, CLP1, IFNA16, IL17A, CLIP2, FGF14, PLA2G10, CEACAM6, PRKAR1A, PCID2, ORC1, RAB15, NECTIN4, SNAI1, CYP2B6, CLEC16A, PRDM5, PIKFYVE, TAPT1, SMO, SYT17, FEZ1, PIK3CA, FOXB1, NDUFS5, CXADR, SPOCK1, LNX1, LMO1, PPP3CA, FNDC3A, PARP14, WDR48, MYO1F, RHOH, IKZF2, TBCD, CRHBP, PMF1, LPL, FERMT1, VTN, NCBP2, CPA5, SLC35B3, CLTC, PTPRJ, ITGAV, SLAMF1, PTGS2, SPTBN1, HOXA7, RALBP1, HIKESHI, MYO9B, RNMT, MOGS, CTNND2, NEUROD1, TRPC4, STX1A, RWDD1, UBE2C, PRKAA2, IL11, HRH2, PDLIM5, DERL1, UBAP2, DUSP7, CEP43, GNL3, HS3ST3A1, LBR, TREM2, FLRT2, ID1, MMP2, SMC3, KCNN3, DNM1L, KIF5B, NDUFC1, KLRK1, KAT2A, SCN11A, TRIM15, RHOQ, YWHAZ, VASP, CUL4B, NPM1, CNP, RAB1A, PPFIA2, IFNA2, LRRCC1, EREG, PTDSS2, OR52I1, SLA2, LINGO1, TNP1, TNF, IFT74, CMPK2, RTCB, PLA2G4A, TFDP1, INTS13, TPCN2

Column: peerj-13-20467-s006.xlsx-c5_go_v2023_2_Hs_symbols-Unnamed_321
Genes (551): RAB22A, FGF2, HERC4, PEX5, REST, PCK1, VDR, TENM4, ETV1, PNKD, USP8, IER2, FOXP1, NR4A1, CHP2, CPA6, FBXO6, METTL14, LYN, FOXC1, KIAA0753, USP7, CLIP3, PARK7, UMOD, LEP, UBE2E2, WT1, METAP1, CHD7, CLSPN, HS6ST2, DHRS4, SLC39A12, CNPY3, SOD1, CTTN, SLC7A3, KCNK13, PIPOX, CYBRD1, MMP16, FERMT1, LGMN, GOLGA4, LEF1, TRIM74, NETO1, KMT5B, CLSTN3, GLI2, OR4C45, DAGLA, KCNH2, LZTS2, PEA15, HM13, RB1, TNFSF11, MMP8, DMD, ZWINT, CDC6, PARP1, EPB41L3, P3H2, DYNC2H1, SCNN1B, CTDNEP1, CEP85L, COX8C, RNF220, CLEC4F, PDCD6IP, HDAC6, PRKCB, TSR1, DRC11L, ERP44, TECTA, NARS2, MT3, SLAMF6, SLC30A10, FRMD4A, SLC35C1, CHMP5, OR5A2, GCH1, PTPN11, MEX3C, EXOSC10, HAVCR2, TGFB1I1, STX4, PTPRC, RAB18, IL17F, HSPD1, OPRM1, RAP2C, GRIA4, EZH2, MMP9, ZDHHC9, GRB2, RNF167, MYO1G, SYNE2, TMIGD2, PLXNA2, GPR141, EFEMP1, HCK, IMPG2, RIPK1, HNRNPU, KCNJ4, PPARG, STK36, USP18, HDAC1, CSNK1D, CUL7, CLTCL1, CYP2C19, PABIR1, FSTL4, RREB1, UCP2, CRIP1, SLC39A3, HCFC2, PRP4K, GNG2, WNK1, SHPRH, LOXL3, PTEN, CST8, IL1A, HES1, TRPM4, NDUFA5, GATA2, FSHR, WRAP53, MDK, KCNK9, TPR, LTN1, NLGN2, TUSC2, TBC1D24, KNDC1, SLC7A5, NHERF1, DLL1, IL3, FANCG, PRRX1, PPFIA2, ZNF746, NDFIP1, RIGI, NSUN6, PSMC6, STARD9, FBP1, COQ3, TSPAN2, HEXB, LILRB2, TGFBR3, ZDHHC12, DPY19L1, FURIN, DERL1, SKOR2, PLEKHF1, NSMF, ZDHHC2, FEZ2, RTRAF, HAUS7, ETS1, ZFPM1, LEMD2, CDHR1, FLNB, INHBB, GNPTAB, NANOS3, RDH14, GCM1, IGFBP3, HLA-DRA, SNX9, SLC40A1, RHOT1, SLAMF1, REG1A, FKBP6, NRP1, HIPK3, LTK, TBXA2R, PTCD2, RSAD2, TREM2, NOD2, IKZF3, LRRK1, TNIK, SLC38A1, RPP21, DPF1, P2RY2, NLRP2B, TRPM8, OR52B6, TNFRSF14, GPLD1, DCP1A, RICTOR, WBP1L, HOXA7, SSH2, PRKAR1B, HTR5A, GSPT2, OPN5, SEMA4A, GSTO1, ZNF502, CPEB4, GNL3L, SNX18, FFAR1, NPLOC4, HINT1, PTPN2, HLA-E, PCLAF, ESPL1, IFNL1, NOCT, FBXW11, RACK1, OR5D18, PLA2G4C, NEDD8, KIF20B, RHBDL2, XPO5, CLDN7, MIF, MAGI2, PROX1, FGD1, DACH1, ELOVL3, WWC2, PCDHB2, RANGAP1, ECHDC2, NIPBL, LINGO2, GNAO1, PRKN, TIRAP, PTPRS, GPER1, CIMAP1D, PGLYRP2, PDLIM1, DYRK1A, MAPRE1, KIFAP3, LRR1, SLC35D3, ZMIZ1, FBXL19, PPIE, PPP3CB, GLUL, MYO7B, ESPN, NTF4, DIPK2A, ING2, MID1, CNBP, CNR1, NPR2, FLOT1, SLC31A1, FKBP8, SYT2, BLMH, MAPT, CSHL1, TYRP1, RAPGEF3, NAIP, STAT6, NCOA4, DFFA, FAXDC2, SMC4, DVL1, CYP2C18, WWTR1, PTGFRN, HADH, MIEN1, E2F3, VSNL1, TRIM16, ERAP1, NKX6-1, KIF17, MLXIPL, NAGLU, MTERF2, NR3C1, TRDN, EPPIN, ITGB3, MAPKAPK2, ZCCHC4, H4C3, EXT1, PIK3CG, FSCN2, TP73, TREX1, RAB15, SLC6A3, RAB29, CEBPB, PDXP, PDCD5, NOP53, GATA3, MAGED1, PTPRO, CRYZL2P-SEC16B, GPX3, PRKACA, NR4A3, TGFB1, PCSK1, PPP3CA, VEGFC, IRS4, RAP1GAP, CLRN2, EGFR, KCNN4, KCNK10, PAFAH1B1, IL10, POU4F2, MCUR1, FITM2, SP100, CLEC12B, LYPLA1, ERCC5, PARP9, TMSB15A, RAET1E, CTSH, LCK, NAGS, NEXN, COL6A2, KIF5C, GRIA1, EIF3L, TLR4, INTS7, XCL1, SLC2A8, FLVCR1, FLNA, TMSB15C, RDH11, RPGRIP1L, CENPP, IFNA17, KMT5A, SPTBN1, MYOG, HES5, NOTCH4, VWA1, USP28, WNT5A, SYNJ2BP, NFAT5, TBL1XR1, TSC2, MYLK, FOXA1, NLGN3, EIF5A, SLC12A1, SETD2, SNX4, GML, PRKG1, NADK, RB1CC1, GGN, SPHK1, INCENP, SEC61G, RPL14, FCGR1A, SLC2A4RG, PLA2G15, MPDU1, DUSP8, KAT2B, JAK2, POLA1, RPL12, ROCK1, RAC1, TFDP3, TP53, PLD1, CP, UGT2B15, GALR3, IPPK, KCNIP1, RIPK2, PPP1R9B, EDN3, TPH1, MT-ND6, P2RX7, SNCA, S100A7, SLPI, PLK2, COPZ1, GLIPR2, CSNK2A2, SCN8A, SCN1A, CTSV, IFNB1, IKBKB, FFAR2, GAS6, RAB21, IRAK2, REM1, SPINK13, FES, IRX1, DIXDC1, DISP3, CPNE1, SPTBN2, DMAP1, GAMT, HAO2, ROPN1L, LRP2, HS3ST3B1, MUC1, TNP2, VPS4A, SIRT7, NLE1, TENT4B, TRIB1, MEN1, IGF1, SOX15, SNCG, PON1, DLGAP2, KCNJ10, DAND5, HIRIP3, FCHSD2, PDE2A, SGMS1, RNPC3, STK39, PIP5K1A, FKBP3, CLCN1, DLG1, FCRL5, TRIM68, HOXA9, FABP2, HRH3, IL36RN, FOXR1, OGT, PLAT, GNB5, RAD21L1, ODAM, ZDHHC15, HOXB6, NDUFC2-KCTD14, TMOD1, MYZAP, DERL2, ITGB1, CUL1, NODAL, UBFD1, EYS, GSK3A, MYH9, IRAK3, OR52I2, EPAS1, DBNDD1, FOXJ2, TNNC1, NDUFS6, STAMBP, PLA2G2A, HK1, LRPAP1, IFT80, IL2RG, PEAK1, DHX33, KRT28, E2F1, RAD21, DYNC2LI1, WDR77, HSPA8, S100A14, VPS35, GNB1, WNT7B, NDUFC2

Column: peerj-13-20467-s006.xlsx-c5_go_v2023_2_Hs_symbols-Unnamed_322
Genes (545): GRID1, SH3RF1, RBBP4, GDNF, USP47, PTPMT1, PRICKLE4, TNFSF15, FMN1, SNX19, DLGAP5, RIPOR2, SYTL1, PAK1, UBA52, DKK1, MIF, PDE4DIP, FBXO5, RPL10L, EPX, LEP, HCK, FYN, DMD, HOXC10, GNA13, DPY19L2, PAFAH1B1, TRIM2, RAP1A, IRAK4, FSTL5, HSPA9, RAN, SPHK1, SLC7A11, MAEA, OPRK1, WFS1, HAUS8, KCNK10, REG1B, ECHDC3, UVRAG, P3H1, GPAM, DBNDD2, NOG, OR5F1, PRKDC, NAV1, PGLYRP3, KATNA1, ZDHHC18, GARIN1A, SYT3, MAPT, FBH1, YAP1, NDUFS1, MTCP1, SUCNR1, PPP3CC, RAB34, LYN, HEY1, TMOD2, IRX2, TGFBR3L, TRERF1, DFFB, SCN1B, PECAM1, NEIL1, NAT1, NDST2, LINGO3, FHL1, NDUFA6, SLC30A10, METTL16, KCNK15, MUS81, LEF1, PRMT2, RTN4, FSCN3, CHRNA3, GPR137, HDAC5, WDR81, ZNF749, IL1B, MERTK, TMSB15B, GNAQ, RIOK3, HDAC2, COPZ2, IKBKE, WRN, PPP3CB, MAIP1, NODAL, RRP7A, NAIP, PRRC2C, SCARA3, PHF12, KMT5B, PARP3, VAMP2, SLC35D2, SDR16C5, KMT5C, NUDT16, FLNC, XRCC6, ERCC6, SLC31A1, KCNJ5, CLEC1B, ZNF639, COLEC12, PCOLCE, HOXB1, S100A7, INPP5B, EVL, EGR1, RELA, PTPRQ, ULK1, SEC62, HNRNPD, ERBB2, DRC9, HS3ST4, CLDN8, KIRREL3, KCNMA1, CHMP6, OR52J3, SLC10A1, CLTA, SMC5, BMP2, TRIM75, GNAI1, MAK, IL10RA, CYP4A11, GOLPH3, IHH, PBRM1, RDH14, CTTNBP2, HGS, SHANK3, XPO6, GPX4, SLC4A1, JMJD8, HLA-DRB1, PAIP2, ODAD2, SLC35H1, PLA2G1B, MACC1, KCNIP2, SOX17, PTPN6, UGT2B17, TRPV4, FLOT1, DIRAS1, MTERF4, POU4F3, CLEC4M, JAK2, TAFA5, CENPQ, FGD2, GSTP1, F10, PHB2, IL31RA, KCNK12, TICRR, PROC, PRKAR1A, HLA-G, NFE2L2, ESPNL, PLA2G3, CELA2A, HTT, SLC4A8, WIF1, XYLT1, NRP1, PLEKHM1, SLC7A4, FOXA2, GNRHR, NAV2, PCNA, DHX36, GPHN, NDUFS7, TRPA1, ITGB3, PCDHB3, DLL3, CSK, GCA, EVX1, STX7, PLK3, ROBO1, NSF, SLC2A10, NFATC1, DYNC2I1, IL4, POLR2M, VEGFD, HTR6, GRIK2, IL18, CPNE7, RAB21, SLIT1, HAP1, TREM2, RNPS1, EAPP, FER, ZP3, DVL2, PPT1, WASHC1, PTPN23, KDM1A, ING4, KIF1A, ISG20, RGS4, IFT81, WNK4, LIMA1, CLTRN, FCER1G, SSH3, SLC12A2, RAET1G, IGF1R, PLD2, NCKAP1, RARA, NCKAP1L, IGF2, RDH13, PTPRT, TNNI1, CLIP4, NHERF4, TPRG1L, GNPAT, IFNA2, PPIF, DGKZ, PARP1, RUNX1, NTRK1, GCM2, ELOVL4, MYLK2, DCP1B, PDE4B, CSNK2B, RAD50, KRT3, IFNG, RAC3, ESRRB, VEGFA, CSE1L, PEX11A, FLCN, CNR1, UMOD, NCF1, KNL1, MOAP1, GRHL3, FXYD1, IGF1, PDCD6IP, PDCD1LG2, FLOT2, GLUD1, FCRL3, CUL2, CTNNA1, KIFBP, EFNA1, SORL1, CRADD, CDIN1, SLC2A9, TPBG, STK38, RASSF1, NMB, OPA1, CUX1, GIN1, RPL13A, SLX9, TNFRSF1B, GLI3, EIF5A2, INA, CTSS, RIPK2, PIP5K1C, LRRC41, KCNQ1, MYO1H, HRH4, IL37, RAPGEF4, MPI, HPX, DMTN, FEV, STXBP1, RAC2, CNOT1, EZR, HS6ST3, RET, LGALS1, FLT1, CYP2C8, CHRNA10, EXOSC2, SPTBN4, DMRT1, FGA, SEMA4B, TGFBR3, TENT5A, MFF, TPGS1, FBXW4, HK2, KCNN2, RHBDL3, VPS4B, FBXL5, OR4C46, SOCS1, NKAP, RAD18, FOXJ3, MMP17, HSPE1, LRRC32, RHOT2, SPINK14, LILRB1, FANCI, PTCH1, SCRIB, ITGA4, FHOD1, NLRP4, CTTN, NR0B1, MTAP, LRRK2, OPRD1, METAP2, KIF24, WWC3, PKP2, MNDA, SNX6, HMG20A, PCBP2, GSK3B, OR2A4, PMVK, RAB17, DUSP9, SLF1, TRPM5, UBXN2B, GPR155, RPP25, CER1, EEF2K, EPB41L5, TRIM8, PPM1F, GSS, VAPB, PTN, DYNLL1, GFER, ZNF593, SLC34A1, COL1A1, SLC31A2, GATA4, TLR5, LYPLA2, NOS1, FFAR4, PNP, SRC, TSPO, HLCS, SLC45A3, TEK, CPB1, CECR2, HINFP, HINT2, PSEN1, FABP4, NAPA, DYRK3, CPNE1, REST, NOTCH1, SMAD7, SNX30, WWTR1, SLC11A1, MARK2, NRP2, PLAU, CLU, CRK, FLVCR1, MECP2, TNFAIP3, PFKL, WDR83, SPP1, IRAK3, LIMK2, KIFC1, XDH, PRKCD, NDC1, RPL23A, STARD13, HJURP, IFT38, ISYNA1, FSHB, H4C4, ORAI1, SAP18, LEPROT, ECPAS, CDC7, TMSB4X, PRKAR2A, GARIN2, COQ4, MAGI2, ZMIZ1, OR52D1, NRARP, TMEM259, TENM1, CHD8, EIF3M, SMAD6, PSMD1, NPLOC4, IKZF4, SOS1, CSNK1A1, MMGT1, CST9, TUBA1B, TRIB2, NHERF1, DAG1, GNB2, CRACR2A, PSKH1, TFAP2B, RPA2, RAB27B, LHCGR, UNC45A, PLA2G4F, OPRPN, WNT5A, FFAR3, DCN, FOXP2, EPB42, GNG2, RNF43, LRP4, ZFAND1, STIM1, NF2, ROCK2, TEC, HES1, QKI, USP20, TRIM24, DBN1, MFSD2A, PPP6C, CYP2C19, HDAC4, MMP9, HOXB13, TRPV1, PLXNA3, FOXC2, DERL3, CLCN2, PCSK1N, EYA1, NR4A3, SIAH1, MYOM1, G3BP1, NDFIP1, ZFYVE1, DPF2, ING3

Column: peerj-13-20467-s006.xlsx-c5_go_v2023_2_Hs_symbols-Unnamed_323
Genes (551): TNFRSF21, MYO5A, MMP14, EQTN, ZNF502, PLCE1, FFAR2, RGS7, TLR4, CHRNA7, PON1, FCGR2B, FOXP3, HCAR2, SMAD1, CRBN, RAB21, DNAJA1, IL18R1, RSPH1, MAP2K1, IGF2BP1, PPARA, WDR72, CLEC2A, HAP1, MAU2, DHFR, VPS11, MFN1, NRTN, CNOT12, THBS1, LRRK2, GOLPH3, RRAS, CTNNB1, P2RX7, DYNLL2, TTC36, TRARG1, MIPEP, HLA-DRB1, GPX5, ZDHHC19, CUX2, GOLGA2, PLEK, TREX1, SLC39A14, PTPRT, KCNMB1, GCG, STXBP3, MATN1, NDUFS2, HTR1A, LIN7A, LEP, SIAH2, MYO16, CLU, IL34, NTSR1, FBXO11, REEP6, ILK, CFDP1, OR4C5, PLA2G1B, CLCN3, KHDC4, MET, GAS2L2, ZNF750, CUEDC2, KIF1B, NLRP6, FAM110A, PREX1, MAP1B, ERBB3, PTPN13, DCLK1, XRCC1, NIPSNAP2, HUWE1, TRIB3, PDLIM5, RAB30, TRPV4, H4C5, NSFL1C, COQ5, SPINK2, SDR9C7, SLC1A5, SLC35D1, HES5, SNX33, VDR, HEY2, GLIS1, PLA2G2C, ORAI2, VTA1, PARP4, WNK4, KATNAL1, F3, RARA, LRP5, PPP1R12A, FOXL2, NRP1, MOAP1, OR10A2, ITGB1BP1, LIMS1, SEMA4C, STARD8, SLC39A8, OR52E1, UBB, MED1, RHBDD3, CHMP7, RHEB, USO1, PLK5, PCDH17, CX3CL1, FZR1, EIF5AL1, CRACR2B, FLNA, IFT88, VGF, LIF, KLF2, S100A14, TESK1, KCNIP3, TLR6, GTPBP1, REG3A, CPS1, PNP, PTCH1, RARRES1, CMPK1, NDUFA7, MTG1, FDX1, TSC1, FGA, SCN2A, SOX4, SLC32A1, SIAH1, ILDR1, RAB38, FLT3, POM121, GRID2, HS3ST5, TRPM6, KIF20B, DLL4, WLS, NKAPL, SLC15A4, CYP4F12, EFNA3, FOXD1, DBNL, FBLN1, NCOA5, ZP4, FSD1, RARG, HNRNPU, NRARP, NOTCH1, TM4SF5, PHOX2B, PLA2G5, FGD2, PCDHB4, PDE4DIP, TRIM3, TENT5B, EXOC1, HAAO, GNB3, FOLR1, MMP19, MST1, LIMA1, OPRK1, NR1D1, HTRA2, ZNF622, NFASC, SOS2, SOSTDC1, CRKL, PPP3R1, PDE5A, GFAP, OR52K1, HLA-DRB3, CSN1S1, SLF2, RAC3, JTB, TRAPPC11, TRIM77, KCNJ6, FANCL, CYP2C8, SPTBN5, S100A8, CORO1C, PACRG, MINK1, KMT5C, MTHFD1, ELOVL5, RPTOR, KRT31, WFS1, PCSK6, KCNK2, RASSF10, FOXF1, PCSK9, CYP2C9, DPF3, DYRK1A, HIPK1, PLAUR, NNAT, NAPB, LRRC4C, LAG3, FABP5, CUL3, FOXD3, CDK1, DESI1, LHCGR, STAU2, CERS2, IGFBP2, TNNI3, FBXW5, HLX, INHBA, CLTB, MYLK3, ZNFX1, SLC34A1, EIF4A1, ECHS1, EHD4, DHRS4L2, NEIL2, RELN, HDAC6, KIFC2, COMP, KCNK13, EXOSC3, SLC12A3, PSKH2, PPP3CC, RPP30, CSNK1D, SHH, DVL3, NOTCH2, RPS6, RBX1, THPO, GARIN1B, KCNK16, SLITRK6, PROC, BMP5, RFLNA, EBI3, NFATC2, LTBP1, PLXNA4, IL12A, F10, FGB, PRKCB, UPP1, ROCK1, NCKAP1L, ITGB3, TMSB15C, RAP2A, KIF27, TACR3, SLIT2, FGF10, SRD5A1, CTH, FLOT2, HTR2A, SLC7A5, HOXB3, TUBB, HOXB13, STK38L, VPS13A, UCN, PTEN, SLC9A1, FURIN, HSP90AB1, RPL24, PROCR, SRR, MOV10, SYT4, DAPK2, MNAT1, HDAC9, CORO1A, ZFP36, NEIL1, CDK16, EPGN, METTL17, RAB3IP, SUPT6H, WNK1, CLEC7A, IFNA21, ZNF675, UGT2B28, NAT10, FLRT1, IL26, TENM2, OSBPL8, FMN1, FKBP1A, TRPC1, OLFM4, XPO7, PTPRU, LYPLAL1, TMTC3, GFI1, SEMA4B, DHX36, TMOD3, PSMD10, SOCS1, RUNX2, GOLPH3L, SLC6A9, CLXN, MCF2, PRMT2, HEXA, PBX1, NLK, TRIB1, SEC11A, MAPK1, HDAC5, CPNE2, CLMP, JUN, JAG1, MCL1, RPA4, PRMT5, WRAP53, DIRAS2, GRINA, LRRTM1, PARD6A, DMAP1, RIPK3, MAD1L1, GATA5, ERCC8, PHF10, DLG4, CST9L, FLVCR2, LY9, RHOU, SLU7, RAB6A, ZBTB14, SLC39A5, NUDT16L1, F11R, TFPI, FHOD3, CSPG5, HCST, MTSS2, IGL, OR5AC2, TBXA2R, NGFR, GPR183, SLC5A7, GNPTG, GNAS, PRKAR2B, TRIP13, SOX18, ZBED6, EHMT2, SMC6, TMSB4Y, ODAD3, GARS1, FBXW11, STK39, PURB, DYNC2I2, PITX1, PAK3, ITGB1, NOS2, HMG20B, FETUB, MYOM2, RPS12, FXYD2, FSTL3, HSCB, NEO1, LINGO4, DMTN, HNRNPR, PEX11B, VAMP1, CEMIP, RNF41, RAP1A, YWHAH, SORT1, RALB, GINS1, HIRIP3, DHX58, SRCIN1, STMN1, GPI, NDUFAF2, CPB2, SNCA, KLC1, MAGEF1, ECRG4, YWHAG, CLDN9, IRF5, SART1, GNRH1, IFNL1, RPL18, PHLDB2, SPI1, LEPR, IL4, CHD9, HSD17B12, SYT1, DCST1, HAX1, PICALM, USP19, PDS5A, EXT1, KCNQ2, NOG, TOM1L1, EFEMP2, RB1, IRX3, NAV2, SCGB1A1, PFN1, GPC3, IKZF5, YTHDF2, PAK2, EPHA5, RAPGEF5, PTPRN, RBBP7, DMRT2, XCL1, PLK2, PPIG, GPAT4, ITPR1, PDPK1, RAMP2, FZD10, NCSTN, TGFB1, YES1, HMGCL, CNOT10, SEC63, IRAK4, YAP1, NECTIN2, USP27X, GSN, SOCS5, KRT19, ITPKA, PHF23, TRIM25, EYA1, SNX4, IL10, CENPS, HLTF, DDOST, PRKCE, FGD3, SLC35D3, NDRG3, INSL3, GPR137B, NDUFS8, TTBK1, PREB, RAET1L, F2, ZIC1, ING4, ECSIT, NONO, CNR2
